Paper: PMC8636509
Gene lists read by software from the paper's tables and supplementary files (Rummagene). Names were converted to human gene symbols, whatever the organism studied; row order is not kept.

Column: 41598_2021_2256_MOESM1_ESM.xlsx-Suppl_Table_1-Unnamed_3
Caption: process. In total, 22 such proteins were exclusively present in air-exposed females (Supplemental Table **1**)  Supplementary Tables
Genes (69): A1BG ABCA5 ACTG1 APAF1 ATP6V0A4 BCHE BLTP2 CALCOCO1 CASK CHAD CMTM8 COMMD6 COPS7B CPNE2 CUL4A DHX15 EIF2B1 EIF2S2 EIF4G2 EMC6 EXOC7 FNTB GEMIN4 GEMIN5 GNPDA2 GPR108 GTPBP1 HOOK3 INSR IPO9 ITM2C KIF21A MAP2K4 MICAL1 NME1 NME8 NUDT18 PLEKHF2 POLR2H PPP1R12A PROZ RPTOR SAA1 SAA2 SAMD4A SAMD9L SAMHD1 SCIMP SDCBP SERINC2 SGMS1 SH3GLB2 SHTN1 SLC44A3 SLC7A2 SMS SNRNP70 SRSF7 SVIL THBS4 TRAF7 TUBA8 TUBG2 UCKL1 VPS51 VWF WDR81 WWC1 WWC2

Column: 41598_2021_2256_MOESM1_ESM.xlsx-Supplemental_Table_2-Unnamed_2
Caption: process. In total, 22 such proteins were exclusively present in air-exposed females (Supplemental Table **1**)  Supplementary Tables
Genes (55): A1BG ABCB6 ACBD3 ANO10 AQP3 ATG2B BIN2 CDC123 COMMD6 CPD CPT1A DCDC2B DECR1 DERL1 DHX30 ENTREP1 ERLIN1 FAM241A FBXO3 FITM2 HERPUD1 HIBCH INF2 LPGAT1 LUC7L3 MAGED1 MAPKAP1 MARCKSL1 MCCC1 MDP1 MYH3 NDUFS7 NOL11 ODAD1 ODAD3 OSTC PFKFB4 POLR2A PPT1 RAB3GAP1 SAMD4A SAXO2 SCYL1 SEC61G SVIP TAP1 TEKT1 THBS4 TMEM165 TRAPPC10 TRIP12 TUBA8 TUBB6 UBQLN2 YAP1

Column: 41598_2021_Article_2256.nxml--Exosomal_proteins_enriched_in_air-exposed_mice
Caption: top 50 proteins that had reduced abundance in ozone-exposed mice are included in Table **4**  Top 50 protein signatures that had significantly reduced abundance in ozone-exposed mice versus air-exposed miceProteinE030010N08RIKATP13A1ARHGEF7RNF213DAD1MIA3GPAA1SLC27A1ITPR3LMF1KDELC2THEM6EMC4NBASBICD2SPAG6LCLAT1CNPY2GNNSLC5A8TNPO1POFUT1TMC4CNTFRMCFD2RSPH4AKDSRSIGMAR1ADPGKGYS1SUCLG2IGKV10-94ABHD16ADHCR7EPB4FKBP2BPIFB5IGHV1-5LMF2PRSS1SDF2L1TLR5ACADMPRKAR2BRPS25KTN1IFITM1TAPBPSELTLMAN2L
Genes (35): ACTB AHSG ALB ALDH1A1 ANXA5 APOA4 BPIFB1 C5 CALM1 CD36 CHI3L1 CYB5A FTH1 GPRC5A GSN HP HPX MGST1 MSN P4HB PON1 POR PRDX6 PRSS1 RPS27A SCGB1A1 SCN2A SEC14L3 SERPINC1 SFTPA1 SFTPB SFTPD SOD1 TF TTR

Column: 41598_2021_Article_2256.nxml--Unnamed_4
Genes (38): ACTB AHSG ALB ALDH1A1 ANXA1 ANXA2 ANXA3 ANXA5 APOA1 APOA4 AQP5 BPIFB1 CALM1 CD36 GPRC5A GSN H1-2 H3-3A H4C1 HP HPX HSPA8 MSN PRDX6 PRSS1 RHOA RPS27A S100A11 S100A6 SCGB1A1 SCN2A SDCBP SEC14L3 SFTPA1 SFTPD SOD1 TF TTR

Column: 41598_2021_Article_2256.nxml--Protein
Genes (15): C8G CD5L CDCP1 CFAP20 CFL2 CGN CLIP1 HECTD1 LTF MSLN PRKAR2B PTPN23 SIPA1L3 VAMP5 WNK1

Column: 41598_2021_Article_2256.nxml--Common_in_both_sexes
Genes (40): ALG11 ATP2A3 BNIP1 CDIPT CFAP20 CHID1 CLCC1 CRELD2 CYP4F3 DPM1 EFHC1 FGFR2 FMO1 GAS6 GDPD1 GM2A HACD2 HACL2 ITPR1 IYD LSP1 MERTK MLF1 MLF2 MTDH PGRMC1 PIGS PMPCA SLC27A2 SLC27A4 SLC4A1 SPCS1 STT3B TBL2 THBS3 TMEM205 TMEM35A TMX2 UGT1A6 WFDC2

Column: 41598_2021_Article_2256.nxml--Unnamed_5
Genes (44): AFP AK8 ALG2 CELA1 CES2 CREG1 DDAH2 DHRS7B DNAH9 ECHS1 ECI1 EMD ERGIC1 FABP1 FAM3C FCN1 FHIP2A FKBP8 GTPBP4 HADHA HDHD2 HM13 ICA1L IDH3B LRRC37A MAGT1 ORM1 PCCA PCCB PCDHGC3 PRXL2A PTRH2 RILPL1 SFXN3 SGSH SIRPA SLC67A1 SPCS3 TMCO1 TMED4 UBE2G2 UFL1 VAMP5 VKORC1

Column: 41598_2021_Article_2256.nxml--Unnamed_8
Genes (44): ABHD16A ACADM ADPGK ARHGEF7 ATP13A1 BICD2 CNPY2 CNTFR DAD1 DHCR7 EMC4 FKBP2 GPAA1 GYS1 IFITM1 ITPR3 KDSR KTN1 LCLAT1 LMAN2L LMF1 LMF2 MCFD2 MIA3 NBAS POFUT1 POGLUT3 PRKAR2B PRSS1 RNF213 RPS25 RSPH4A SDF2L1 SELENOT SIGMAR1 SLC27A1 SLC5A8 SPAG6 SUCLG2 TAPBP THEM6 TLR5 TMC4 TNPO1
